Paper: PMC10213613 (part 2 of 4)
Gene lists read by software from the paper's tables and supplementary files (Rummagene). Names were converted to human gene symbols, whatever the organism studied; row order is not kept.

Column: mmc1.xlsx-Supplementary_data_1-Unnamed_7
Caption: Multimedia component 1
Genes (1298): ANPEP PTGFRN HIPK1 IRS1 SEC16B MX2 GDF11 ABLIM1 TMEM53 PPP1R14A RBPJ MB21D2 ALDH1B1 MT1X VEGFB SCAF11 FBLN5 NKAIN1 GM2A PTPRJ MOXD1 VAC14 GREM1 SLC4A2 GRIN2D COLEC11 MID1IP1 SATB2 SQOR TCN2 DENND2C PKDCC JAG1 GTPBP6 LOXL4 RNF180 WIPF1 WNT3 TMEM198 SLIT3 SLC30A1 NTSR1 SEMA7A TLR3 TGFBR3 CSNK1A1L LTBP1 POPDC1 DEPP1 PLK2 CYTL1 FGFRL1 UBP1 NFIB IQSEC2 RYBP TNFSF10 IFI27L2 NANOS3 TANC1 PCSK9 CYP51A1 NDUFC2 SHMT1 EGFL7 JUP MEDAG NIPA1 PPP1R3B LXN FBXO2 SMYD3 ECE1 DCP2 NUP160 LAYN WNT2B PIP4K2A ID3 SH3KBP1 RIN1 ZHX3 PTGER2 VCAN TMEM132A POU2F2 LIMCH1 BGLAP GPRC5C RUNX3 HHIP ZFP64 RRM2 SNAI1 FDPS MRGPRF ARHGAP22 S1PR3 CNTNAP3 GSTT2B PYROXD2 GTF2IRD1 ANO9 LOC728392 VAMP5 HSD17B12 MIPEP PLB1 RORA SCARA3 IRAG1 IGF2BP2 CA12 STEAP3 PGD EPB41L5 ATF3 CRYM ZSWIM4 PXYLP1 CDH6 LPAR1 PCDH19 XG PCOLCE MANBA TAPBPL ZDHHC11 PIM3 STAU2 HNMT PPFIBP1 SHB TFPI2 LRRC15 MVD ARHGAP42 CHSY1 EFEMP1 KATNAL2 RBM38 EVI2A PLPP1 TLR6 TBC1D16 ANKRD44 TENT5C OXTR LPAR6 TMTC2 CRIP1 AKAP12 DISC1 NTNG2 INHBE PLS1 EMP1 TMEM88 ITPKA THEMIS2 MGP TMCC3 APOBEC3F RFX2 TMEM119 FRS2 BEST2 CPXM1 JCAD SPRTN SERP2 GLCCI1 ARHGEF15 MRAP2 ASMTL HIP1 SERPINA1 BAMBI NUDT7 PGAP4 KLK2 ADCY4 CDC42EP2 CXCL1 KCNK2 SLC31A2 SYT14 CDK6 BEX3 SEC14L1 ABI3BP GOLGA8A NFATC1 CAMK2D SPINT2 CD82 FASN KLHL29 XXYLT1 SNX21 LSP1 MATN2 SULT1A4 ITGB2 DENND5B SP140 LRMDA VEGFC IRX5 COL6A2 TMEM200B CCDC9B MALL FBRSL1 STAT4 SERPINE2 CTDSPL HOXB2 MXD1 SMAD3 LSM11 ARVCF KCNS3 RGS17 PHKA1 GLI3 TAPT1 SLC12A7 PCDH1 RASSF4 NHERF2 FURIN GSAP COL8A2 MVK GFOD1 CD47 FPR1 RAB36 ABCC3 ZNF117 ATP6V1G2 HS1BP3 ATP13A3 TCF7L2 STRIP2 GZF1 IL6 TPCN1 MEIS2 SERHL2 EXOC6B IRX3 RSPH3 DIRAS1 ATG4A TFB1M TAB3 TNXB MGARP SH2B2 CHCHD10 TXNRD1 MX1 PLEKHF1 STX1A ZDHHC1 DOCK10 RARA PPFIA4 MICA GCNT1 SIX4 F12 PLEKHG3 SIX2 CTNNBIP1 NHS ACOT8 DYNLRB2 PRDM5 KLF2 BCL3 RNF145 CXCL12 TNNC1 ZNF175 DHCR7 TXNDC5 MAP3K20 FCRL6 AP1S1 TMCC2 CTSL FLT3LG MTSS2 MME TLE3 HIVEP1 ZBTB21 PDGFRB CST3 TCP10L RASSF7 TGFB2 DHCR24 CCDC74B FAM117A PYGB BMP2 FGFR1 MIA2 CLU SYNE3 SLC9A5 MAP3K7CL MSMO1 LSS THY1 SH3BP4 ARMCX2 NT5C2 PLIN3 SARDH NGF WIPI1 MDFIC GULP1 RTL5 ISCA1 ZBTB16 PMAIP1 CACNA1C H4C16 PELI1 RNF213 RBM23 LPCAT2 GRB10 DOK3 TNIK ATP6V0A1 LRP5 H2AC8 NINJ2 ISYNA1 DPYSL3 ITGB8 TOX BDH1 FAM161A ID4 NPAS2 NID2 CHN1 IFIT2 SKIL GABRE NFIA GBGT1 PNMA8A MAP2 RAB11FIP1 VSIR DNAAF11 NTF3 SLC22A17 H4C2 MCC IFI44 PBX1 ZNF609 EIF2AK3 SLC12A2 LRP12 PHACTR2 SMAD9 CHPF NFIL3 IFNL2 RAB33A CFAP74 MT1A APLP1 UBE2L6 FOXL1 RHPN2 P2RX4 CTSO OAS2 CCDC80 PHC2 CBX7 SPATA18 NECTIN2 TIPE3 ZNF850 ADAP1 BRME1 ALOX15B LY9 LMO2 INMT SLC7A5 NFKBIZ MAPRE3 ZHX2 EPSTI1 FZD1 DPM3 ZC3H12A OAS3 NLRC5 CPEB1 AOX1 CCBE1 CEP72 HFE H2BC12 SRGAP1 ARHGAP44 GRK3 ITPK1 RILP CIART ACSS3 MIDN SLFN11 CMTM7 WNT5A RNF207 SERPINF1 ARHGEF37 METTL25 SYT7 NR1D2 AGRN PIDD1 GAS6 LHPP LBH STAG3 SNED1 MPP2 ATL1 ADAMTS1 TNFRSF11B STAT1 ERCC1 ITGAV CHAF1A CFAP68 COPS8 RASSF2 METAP1D C1GALT1 UQCC5 ANKRD34A NIBAN1 MEI1 SQLE TNFRSF10C TOX2 ZMYND10 IER3 SLC26A4 QPCT BTN3A2 NSDHL SHC4 AKNAD1 TMEM87B LRRC8B ATG4D ARHGEF6 DAW1 GBP4 ATP8B2 ST8SIA3 KCNJ18 METRN ENOX1 DCAF5 SLC41A2 S100A6 HSPB2 CECR2 FDXR ICAM1 INPP4B RNF115 STEAP2 MT-CO1 CUX1 COPRS NOL10 SPRY4 CNNM2 SMIM10 TLR4 GSTT2 HSD17B7 NIM1K MMP1 B4GALT4 RHOBTB3 BMPER CYRIA FBXL2 SLC22A15 COL4A1 SORT1 RFX8 FBLN1 SULT1A2 PLEC ZEB1 ADGRL1 TSPAN5 PPARG SUGCT HEG1 PEAR1 ARMC9 KLF10 FBXO36 LOXL1 ASAP2 GLI2 SPATA4 CSGALNACT1 GALNT16 OAZ3 PNMA6A SEMA4B MT1H RIGI SLC11A2 ICAM5 LAP3 RASA4 PDLIM1 OLFML2B ACSL3 PIK3R3 SRGAP2 PIM1 LRP1 PWWP2B MYLK GAB2 SIM2 GADD45G P2RY6 TNFRSF4 SUSD2 IGFBP2 BCR ADAM33 ERG28 TNFAIP6 PDXK ARHGEF39 TBX2 JMY ALDH1A3 HCLS1 DBI GSTM2 CD24 PDGFA EFHD2 MORN1 TENM4 FLI1 RALGAPA1 TBC1D2 DDR1 RIMKLB SGK1 DOP1B HMGCS1 KREMEN1 THAP8 ANKRD33B SLC35F2 AQP3 SEMA3C SMG6 FMN1 APOLD1 PRAG1 FBLN7 SERPINI1 NAGS SFXN3 RARRES1 FOSB KRT8 EDNRA TNPO3 IRAK4 DHRS3 CMIP MAP3K1 PANK1 AIG1 IL4R SH3TC1 ABCC6 WNK4 DOCK4 PLEKHA2 STK17B ANKRD29 CDC42EP3 ARHGAP45 SGCE FAM180A TNC IFI44L RFTN2 SCARB1 MAFK RHOD PTK2 RB1 CYCS FAM110D TM7SF2 KRT18 H4C13 FLNC RWDD2A FANK1 DNAI4 SIPA1L2 FADS2 PFKFB4 SLC1A7 COL18A1 DIPK1B SYNGR1 KIAA1217 SMIM29 SLC7A8 ADHFE1 PCYT2 FGF2 PMP22 AFP KCNMA1 SYNDIG1 EDN1 LOXL3 MORC4 ATP1B3 TIMP2 SCD ICOSLG CDKL1 GNPNAT1 MT1B HMGCR ST3GAL1 TMT1A DPP4 SAT1 NEK6 SSH1 ZNF641 GPNMB ARHGAP23 ETS2 CFH SYNGR2 SYT15 CDRT15L2 STARD5 SYNGR3 MEGF6 ACOT4 RUNX1T1 AKAP7 DUSP1 C3orf52 MIOS IGSF9B IRX2 CEMIP SCD5 SOAT1 MAVS RNF149 SGCD MAN1A1 CDK14 NHERF1 KCNK1 HOXC4 DACT1 THAP10 MDFI FADS1 PLXNA4 FN1 SRGAP2C PNPLA3 TMTC4 HS3ST3B1 SKAP2 PCSK5 LPIN2 PTPN3 ATXN1 SANBR SMAGP HSPA12A PTP4A3 NOX4 RDH5 LDLR CLPB CNTNAP5 HHIPL1 KIF13B EPHA4 LNX1 OSBPL5 EPDR1 HES4 CYB5A TCEANC2 TRAF3IP2 CABLES1 PCBD1 PANX3 BAIAP2L1 DOP1A HYOU1 DUSP5 FKBP5 SPRY1 JUN ARHGAP29 EPB41L2 SPATA6 LMNA LYPD1 C2orf81 VSIG8 APBA1 ALPL COL6A3 FAM107B NCR3LG1 PSMB8 CTSK RAB9B ATP8A1 TMEM233 CFI SNN FAIM2 LDAF1 H3C6 IL17RA PRRG1 HTRA1 PFN2 YES1 KRT7 FGD6 GPX3 EFS TBL1X ACOT1 MLPH F2RL2 SMAD6 SHC3 LRRC66 ZNF185 DOCK9 SIX1 STEAP1 BEND7 CEP152 COL6A1 RMND1 ID2 NTM ACACA DMD CDH15 LRRFIP1 HIP1R RADX BAALC SERINC5 HSD3B7 OLFML2A GOLM1 BRI3 UGP2 CASP10 UNKL PML ISOC1 WDFY2 TMEM154 CD68 KCTD12 PRKCI FAM86B2 H3C12 CXCL2 KBTBD11 CLCN6 CBR3 SLC6A17 PM20D2 NR4A3 NBPF10 SLC14A1 NSUN6 CLCF1 ZDHHC14 H4C4 STEAP1B SYNPO OAF CPEB2 MYH10 INSIG1 NTN1 KCNK6 ADGRL2 LDHD RAB6B ITGB1BP2 VMO1 APOOL IFT122 CHRFAM7A CLIP3 FZD4 GSTK1 PIAS3 UNC5B OPLAH KCNE4 UPRT PCMTD2 GPR176 SLC7A7 RCAN2 EXOC6 PHLDB2 SHISAL1 KCNN4 RPL27A SOX13 FAM20C PLBD1 NRXN2 SCML1 HLX MED30 GBP3 FGD4 MMP15 IER5 RGCC STARD13 GNAZ CD63 LRRC73 DNAI3 SVIP EYA2 ITPR3 CISH ZNF385D ZFP36L1 PRRX1 NUAK2 SRPX2 SLC43A3 ENPP4 PDE7B CPED1 LAMA5 HMX3 CTNNAL1 CYB561 MSX1 CYFIP2 TMEM8B FAM86B1 APOA1 CLEC2B SMAD7 DYNC2H1 TXLNB ADAMTS10 SOX17 RNF150 PRXL2A ACVRL1 PCED1B CCDC7 H1-3 ARID5B MYOF IDI1 SDC4 C1QTNF1 PRSS12 DMTN THBD RAMP1 MAP4K3 MGST2 IL32 CYP27A1 TSPAN13 KIAA0408 LOC389831 HSPG2 ARHGAP28 ENTPD6 POPDC3 MECOM FBLN2 MCAM TMTC1 HIC1 FAM20A FDFT1 GLRX HHAT APH1B MAN2A2 PTPRG TIAM2 ASTN2 NUDT1 CNRIP1 DYRK3 PTGIR TRAM1L1 EPHX4 BGN ID1 SVIL MYRF OR8B8 FOXO1 HACD4 ARHGDIB ITGA4 CDKN1B GAS1 TIAM1 DNAJB4 CCL26 TEX29 TBX18 EMP2 PLXDC1 ANXA8L1 TMEM120A NR4A2 BAIAP2 TTF2 TMEM97 IFIT3 DOK4 ORMDL3 C21orf58 CASP5 ARHGEF26 TTC39B DCUN1D3 LGALS9C C2CD2L ITGA10 LURAP1L CCDC149 STK38L AP1S2 ARSK PER1 HMCN1 GRP PDGFC SNAP25 ITGBL1 ATOH8 ARID5A CAMK2N2 KCNMB4 IL15 CAPG CMTM8 SOX8 IL17RC ICMT NAT2 SLC1A3 PRR29 CHN2 MPZL3 ARAP3 LGMN ADORA2B PRDM1 NUDT8 HOXA5 CCDC169 SMIM13 BEND6 ASAP3 METTL22 AFF1 TP53I3 STARD4 EVI5 L3HYPDH TOB1 CDH2 HAS2 LRFN1 ZBTB42 TCF7L1 GRK5 SHROOM3 ENPP1 MEF2C NPC1 CD83 LRRC28 ZNF551 INS MOCOS MMP23B FST PSMB9 CPNE7 KLHL3 FAM13A CDC42EP4 BHMT2 SORL1 USP1 DAG1 DCAF7 RHOB WNT5B ALDH2 QPRT AHNAK2 MEX3B TMEM170B KLRG1 RNASE1 CACNA2D1 GPR68 CAPRIN2 TCEAL4 ADAMTSL2 APOBEC3C TNFRSF14 CLMB TMEM54 PAPPA ENG CASP4 DTX3 ATF7IP2 H4C1 ITGA1 ZNF28 PAPLN CCNO ADGRE1 COX7A1 POLR3GL MBP CDCP1 PTGS1 SLC26A6 MT1M ALPK3 REEP2 MSC GATA6 MT1E AASS ADAMTSL1 TPPP3 CD109 ESS2 EXT1 FILIP1L SLC7A11 GLS LAMA3 CLMN CAV1 SRD5A1 ST6GALNAC3 NUAK1 ACAT2 SMOC1 GDNF ABI2 CCDC85C PALM RPS6KA5 CCL2 TMEM150A DUSP23 CDH5 BATF3 RAB3IP RBP1 DDX43 TMEM158 HSD17B14 FBXO16 PDPN NOL3 CGNL1 E2F7 GYPC OLFML3 ZNF473 PELI2 ZIK1 PITX2 VLDLR NCOA7 PLAU CLYBL LPCAT1 PIEZO2 C4orf46 CTSB ANKRD28 KCTD16 KLHL13 CAVIN2 PTGER4 PRR5L NR1D1 GDF6 SREBF2 EBP TSPAN1 SLC38A6 MAP3K5 CLIP2 ACSL1 CYBA AHNAK MESP1 ZNF662 MYO1D DNAJC22 ATP11A GSN MAPKAPK3 PLEKHG4 PCOLCE2 NDST2 TBC1D19 PEG10 ELOVL6 PITX1 COL10A1 SLC67A1 ZNF365 LPIN1 FLNB NMB ABLIM3 H2AC4 GYG2 ADAMTS9 BMP6 DAAM1 FAM43A CXorf49B DLX1 RNLS BTN2A1 PTPRN MEST CTHRC1 ZNF677 PDE5A HEY1 WEE1 NOTCH1 COL4A2 PARD6G MAPRE2 S100A13 ARL10 RC3H2 RNF122 ANKRD52 CA13 ITGA7 TIMP4 FBLIM1 ABHD17A PLCH2 RDH10 BTN3A1 CCDC8 FNBP1 ABTB2 FOS CAVIN4 SPTBN4 HGF CTSC SNRPC CFHR3 PTER PTPRU MAPK8 CARD6 PF4 NF2 DPY19L1 PODXL LTBP3 GPER1 LGR4 ANKRD35 BDNF NME5 ARSL SMURF1 ST8SIA1 CATSPERT ATF5 H6PD CD14 HOXC6 GALNS NOTCH2 TPTE GSTM5 ADM NDRG1 TSPAN10 RGS5 AK1 PRIM1 ATP2B1 PPFIBP2 CD248 PC ITM2B NASP UAP1L1 MTARC1 CAV3 AGMAT PRKAR2B PAG1 FAM78B PRSS35 DACT3 DHRS1 MLXIP ZFPM2 FRMD3 NADK2 AUTS2 CALCOCO2 HOXC9 GALNT1 CAMK1D ETS1 DIXDC1 LRRC2 PPP1R13B CLDN14 LACTB GRK6 NLRP2 GRAMD2B

Column: mmc1.xlsx-Supplementary_data_1-Unnamed_9
Caption: Multimedia component 1
Genes (1310): MSC MPP2 HSPG2 CRYM HMGCS1 CAPG TRIB1 NOTCH2 VAC14 TNFAIP6 HES2 MAFB AGPS PDE5A CD248 APOLD1 PTGER4 CELSR3 CTIF MECOM MCUB CLDN4 CALCOCO2 SHB COL7A1 EDN1 LRRC73 ATG4A ABI2 ACTRT3 KBTBD11 RPS6KA1 IFFO2 GRIN2D ALOX15B BLMH FCHO1 DAAM1 HSPA2 KCNMA1 RRAS2 FOXL1 OLFML2B ATOH8 INPP4B SMAD9 EFS ZIC4 SULT1A4 MBP ORMDL3 C2CD2L BDH1 PHLDB2 IDH1 GALNT2 RGCC TMEM119 MEI1 RGS5 FZD1 RNF180 PGAP2 SNAP25 DOK4 TMCC3 TBL1X NFATC1 PTPRJ TOX IRS1 MAN1A1 LIMCH1 INSIG1 STC2 CLMN NAALADL2 DEPTOR ABTB2 COL8A2 RBM38 OLFML3 LPIN1 SQOR TMEM87B HTRA1 ZFP36 MAPT ACSM5 BAALC CCDC149 SLC12A7 HCST MTERF4 IFI44L SERP2 ACTN3 TSPYL5 DPP4 ZHX3 PACSIN3 TPK1 SGCB VSIG8 CST5 PER1 TRAK1 GALM KRT18 ARHGAP45 ZNF226 ACSL1 PPFIBP1 TJP2 SULT1A2 ATF7IP2 CD24 CYRIA P2RX2 SMIM29 JHY COL4A2 BDNF MGST2 SYNGR3 TGFBR2 MYO10 CD83 OAS2 SINHCAF GPR176 AKAP7 GNAZ CBR3 ERMAP PCED1B DHRS7 ID4 SPATA6 MAPRE2 H2BC12 CTNNAL1 NFIB AGRN LAYN SLC41A2 WIPF1 CACNA2D1 IL4R SPECC1 B4GALT4 PAPPA KCTD3 XXYLT1 RNF145 PTER RETREG1 SMAGP NUDT8 RIGI JUP CCDC152 SPINT2 KCNE4 PDGFA CTHRC1 FBLN1 TMEM170B ARID5A SLC12A2 AHNAK2 STK38L DNAAF11 BCL3 COL6A3 HNMT GNG2 PRPS1 SLC9A5 NIPA1 CLCF1 ABCC6 CARMIL1 ENG SLC4A2 MAP4K3 ZFP64 CC2D2A TGFB2 SQLE LMNTD2 SLC4A4 RNASE1 PLCH2 TBX15 MMP15 PCDH19 RASSF3 IL32 IRX5 FLNB NGF ALPK3 MAN2A2 CST3 DYNC1I1 LGALS9 PYGB ST8SIA1 SYT14 LHPP LRIG3 ALPK2 ITGA10 JAK3 CLIP2 ZNRF1 THSD4 SOS1 NME5 FGFR1 DNAAF4 PLXDC1 LDHD SELENOT GBGT1 SH2B2 NAGS ZBED11 HAAO TIPE3 MAGI1 HIP1R UBP1 ZNF660 CTSL L3HYPDH MET RCAN2 SIPA1L2 CPNE7 SHROOM3 PRPF40A ALDH1A3 GDF6 GLUL GTF2IRD1 CSTA RGPD5 RNF144B PIM3 TMCC2 STEAP1B LRP12 PFN2 HMGCR SLC13A4 TSPAN1 ARMH4 BCL11A H6PD TWIST1 CD276 FBRSL1 AKAP19 HACD4 LPAR1 PRKCI ATP2C1 DAPK2 DAW1 TSPAN5 CTF1 SNX21 HLA-DPB1 MICB ZNF608 TTC39C CLIC2 ZC2HC1A IRAK4 PDXK FNDC3A ERG28 CCDC169 PAG1 VSIR SGCD SORL1 CMTM8 LRRC2 PTGFRN CDH4 FADS2 DPM3 MBOAT7 PWWP2B ICAM5 FBLIM1 MAVS MIPEP CASP9 PLBD1 RAB6B IER3 SEC16B CLDN14 PTCHD4 FOXC1 EPB41L5 SOX13 ALPL EPSTI1 NACC2 SPATA4 AHNAK AKAP12 KLHDC8B TDG SLIT3 ACSS3 TSPAN13 IRX3 MEDAG PDLIM3 SIX4 METRN GLS TNC PRDM1 FAM78B PCOLCE2 TMEM53 NIM1K HSPB8 TMEM154 LY6G5C NTSR1 ATP11A CASP10 FLNC ARID5B TRAM1L1 LAMA3 FGF2 TGM2 GSTK1 ADAM33 KMT5B NUAK1 REEP2 CD82 MB21D2 HES4 EMP2 MAFK SNRPC AFG1L NEK3 MGARP LURAP1L KRT8 TENT5C GPR137B NUAK2 RPS6KA5 PRR5L SKIL FGFRL1 ITGA4 STX11 OSBPL3 FDFT1 FAM180A SPTBN5 TXNDC5 CDK6 S100A6 ARAP3 COL6A1 DOP1A C1orf198 C19orf81 RILP FILIP1L IGSF9B MSX1 FBXO6 CTSB FAM20A AP1S3 IGF2BP2 KRT86 PCSK5 HSD17B11 AMACR ARHGAP44 LACTB CCDC180 SCG5 LARP1B PC PCDH1 FAM43A GSG1 RBPMS RNF207 CD2AP CCDC7 TP53I11 PLOD1 DOCK9 IL6 PLEKHG4 NT5M GULP1 AADAT PHACTR2 NMB FPR1 ARHGEF4 FAM13A STARD5 NEK7 WEE1 OSCP1 ATXN7L1 TMEM131L RAB36 LIN7A PF4 PIM1 RTL5 RHBDD1 SIX2 MICOS10-NBL1 CDH15 EBP GLRX ITGA7 RNF125 SYNE3 GYPC UBE2J2 SIRPA EXOC6B HSPB7 PPARG NT5C2 DBI EEPD1 DLX1 ITGA1 ISYNA1 ANK2 OSBPL5 NOL10 KCNG1 AK2 SYT7 FST EML1 NSUN6 TBC1D2 ITPKA PRXL2A CNRIP1 LPAR6 SNN LAMA5 MRAP2 GPX3 LPCAT1 TMEM158 POU2F2 BCR GRIN3A DICER1 LCOR NRP2 BMP6 PRR19 NDUFC2 MX1 CCDC171 FNIP2 ATG4D FIGN HIP1 HPS5 PAWR PANK1 FRS2 IL17RC NR1D1 CACNA1A PDLIM1 DHRS3 SLC35G2 PKP4 RAVER2 MATN2 CAPRIN2 ITGBL1 PEX39 INMT IRF5 GSTO1 SRF STEAP3 ETNK2 NFASC TTC39B TMEM54 MEGF6 HYDIN MID1IP1 DIPK1B FAM151B FAM86B1 SLC1A3 SNAI2 C3orf18 PRRG1 ZDHHC14 DHRS1 EPB41L2 SMAD6 ITPK1 ZC3H7B PODXL PDE4B PIEZO1 CROT MRGPRF PNPLA3 PLEKHF1 SLC22A17 PIP4K2A WDFY2 FAM171B RWDD2A DIRAS1 GDNF RSPH3 WNT3 SLC8A1 LRRC15 SKAP2 IL17RA KIF13B APBB1IP ENPP1 NRG1 FDPS OSBPL9 OLFML2A FZD3 ASPHD1 ZNF521 PCSK9 CSGALNACT1 VMO1 MAPRE3 NEK6 ZNF117 TRAF2 RDH10 CLCN5 FGD4 TMTC1 SOX17 NAT2 PITX2 CABLES1 PLS1 PPP6C RUSC2 SERPINF1 RCN3 LRPAP1 BLOC1S1 PCDHGA8 PAPLN LMNA HMCN1 SETBP1 SREBF1 SIM2 ZBTB16 TFB1M DYNC2H1 CYCS ZNF135 CCDC97 SNED1 GPER1 SEC14L1 DACT1 ASPH JAG2 DIAPH3 IL4I1 LURAP1 ZG16B CTNNBIP1 TSC22D3 RGS4 SMPDL3A ST3GAL4 SATB2 PMP22 SRPX2 CRIP1 TLE3 IFI27 LOC389831 MAP3K20 COPS8 LRRC66 BAIAP2 RGS2 AFF1 FAM171A1 PTP4A3 IRAG1 TNFRSF11B PTPRN FUOM COL27A1 BAIAP2L1 TEX29 CSPG4 SSH1 SPRY1 ZDHHC11 APLP1 GSTM5 ATP13A3 TPPP3 GDF7 IGFBP7 HIVEP1 CPEB1 LGALS9C MLXIP ANKRD35 ITGB2 SMIM10 ZMYND10 TNXB AP4M1 SLC22A15 PTPRU RC3H2 GSAP SRPX TMEM38A ANKRD44 DIPK1A CYBA CA12 IFI44 GRK6 KCTD16 POPDC3 LONRF1 NSDHL DHCR24 MEGF10 COLGALT2 RPL27A SBSN SH3TC1 XYLT1 ADGRL1 EMP3 CD47 LIMS2 CD63 LYN AGMAT FBLN2 SYNGR2 SLC1A1 TCTN2 WNK4 RADX OPA3 GSTA4 LPCAT2 PTPRF ANXA8L1 CEMIP RASSF4 SMYD3 KREMEN1 C6orf132 AFP PLCL2 STAT1 CDK14 GK KLF8 STN1 SP6 CNN1 SLC22A5 PRRX1 SLC2A8 GALNT16 ENPP4 FLI1 MPRIP NINJ2 IGSF9 YPEL4 MVK TNIK NCR3LG1 DNAI4 ZSCAN31 GLT8D2 RNF41 IFI16 CDKN2A EFCAB12 HERC2 ARHGEF26 CCL2 ITGB8 NEO1 CYP27A1 LYPD1 STAR SLITRK4 KCNK1 SERINC5 OAZ3 ZFP37 FN1 CTSK OSBPL6 NFIL3 STEAP1 HOPX NUP58 MAP2K3 RBBP9 TRIM62 FHOD1 DNAJC12 LRRC8B PTPRG STX1A FBXL13 ZNF793 CEP15 FAM199X SPIRE2 ITGA6 DNALI1 FLT3LG MEST ACKR3 C1QTNF1 ETV1 IFIT2 GUCY1B1 PTPN13 DMTN CD68 KATNAL2 NR4A3 PPP1R14A EFEMP1 SAT1 PGAP4 ADORA2B NDRG2 STEAP2 LITAF PLEKHG3 IGFBP5 GALNT3 EFCAB7 VASH2 MMP23B DLC1 PRPS1L1 ABLIM1 GSTT2 RNF149 MEIS2 FAM86B2 JADE2 RRAD LOXL2 E2F7 CNTNAP3 ASAP3 LSM11 TTC3 RAI2 PYROXD2 NEK11 FKBP7 NHERF2 LSP1 CDC42EP3 ARHGDIB TCN2 QPRT GREM1 DOCK4 TPBG ACAT2 ANKRD33B ARHGEF6 LBH MAGEL2 RHOBTB3 PPP1R13B ANKRD29 CCDC9B ALDH7A1 MME AKNAD1 ABI3BP LY6K CECR2 RIMS1 BOK FABP3 CDC42EP2 EEF2KMT OXTR LOXL3 TANC1 COL24A1 F10 BEST2 TAB3 HSD3B7 EGFL7 NPC1 SH3RF2 PCOLCE SMAD7 ERCC1 CATSPER3 RARRES1 SUSD5 ZNF641 SLC4A7 FADS1 RORA JAG1 KLHL3 TMEM120A PLCE1 LRP5 TAF7L THNSL2 PELI2 CTSO PIP5KL1 CDKN1B THY1 ASRGL1 ARL4C SRGAP1 FXYD5 PDLIM7 FBXO16 BCAR1 RHOU SLC26A1 EMP1 LRP11 ZNF385D TPM1 BAMBI F2R FZD4 PCYT2 MEX3B PPFIA1 TAPT1 NPAS2 C3orf52 FNDC4 NDRG1 TUFT1 LGR4 CAVIN2 CCDC68 STAC SEMA7A S1PR3 CHRD PROS1 EXOC6 KLF6 TGIF1 NFKBIZ CDH2 CNOT12 EPDR1 HAS2 B3GLCT NOL6 ETS1 SH3BP4 DDR1 TSKU CHN1 HMOX1 GLI2 NOTCH1 TBC1D19 OAF AGPAT4 ATP6V1G2 SH3PXD2B ZFP36L1 ZHX2 RAPGEF6 ITGAV GPRC5C BICRA PLAAT1 QPCT NECTIN2 CLMB S100A10 FKBP5 MAP3K1 CCDC80 KIAA0513 CCNO KIAA1217 ANPEP PPFIBP2 NOCT FDXR RAB27B PNMA2 P2RY6 MLPH MDFIC MAP3K5 RASIP1 PDGFC NRXN2 PRKAR2B HOXB2 SLC1A7 BCOR DUSP23 KLHL5 CD109 AGTR1 EXT1 HHIP AJUBA ARHGEF37 TBC1D16 ZNF185 TLR4 GYG2 SMURF1 AUTS2 PTGIR APOA1 ANK3 TNNC1 CLDN7 PLAU SLC7A8 PLPPR3 SYNDIG1 SPTBN4 EIF2AK3 LGMN PKDCC PITX1 FNBP1 MARCHF3 GSN COLEC11 CD14 POPDC1 GOLM1 HEG1 SYNGR1 WLS COL10A1 MAP2 ATXN1 P2RX4 EPG5 POLR3GL ANKRD6 CRYZ FMN1 FAM124A NCOA7 FRMD3 KPNA5 SMOC1 TNFRSF21 HLX SUGCT GALNS S100A13 LIMA1 PRAG1 YBX3 SORBS2 KCNMB4 LAMB3 PID1 PSG5 DUSP5 NOL3 KLHL29 CCL28 ZNF850 GATA6 ACR RDH5 ENOX1 TMEM132A C2orf81 PIK3C2A USP7 GABRE IL17RE STAT4 MCC ACOT4 AK1 DISP2 SCN3A CCDC85C PAX9 RYBP LTBP1 BMERB1 ARMCX2 CUX1 ASAP2 ACSL3 IDI1 NFIA NEFH MSMO1 TMTC4 PLPP4 GDF11 DCAF7 ID3 KCNS3 JCAD MTARC1 ZDHHC1 PTPN3 LRRC28 TNS1 GADD45G TMEM198 UGT2B11 KLF4 PLXNA4 ADAMTS1 ISCA1 ARHGAP29 ZEB1 RFX8 NF2 DCP2 KRT7 DOK3 ZFPM2 F3 DCUN1D3 BBLN DIDO1 IFI30 SARDH ESS2 PAQR7 PTN FAM20C ICAM1 PCDHB5 DAPK1 ETS2 RNF182 TIMP4 ITPR3 ITGB1BP2 TCF7L1 TUBA8 IRF1 C1GALT1 FAM107B CLU ADAP1 TPTE TRIM38 MTCL3 SLC7A7 CXCL12 MAPK11 THEMIS2 RUNX3 SPATA7 RAB9B CCDC74B KRT80 TMEM254 COL4A1 KLRG1 GAS1 NUDT2 NCALD PPP2R2D IFIT3 NDST2 RASSF7 WNT5B CELF2 RBM23 ZNF575 FRMD4A KITLG BRWD1 BTG1 GM2A GFUS ANKRD53 TM7SF2 NDN SOX8 ADAMTS4 SERPINI1 LRMDA ANKRD28 TIMP1 ATP8B1 AP1S1 SLC38A6 WNT5A SANBR ATL1 NAV1 ZNF501 KCTD20 XDH ANTXR1 CNTNAP3B BRWD3 ARSL PGM3 COL6A2 OPLAH CACNA1C TNFRSF10C RUNX1 JUN CAV1 DHCR7 MESP1 NID2 WNT2B ZNF789 RDX SNTB1 ANO9 PLEC LOC728392 DENND6B B3GNT5 ARHGAP22 ANKRD13A CDH5 CHST1 KCNN4 PARD6G PRAC2 ABHD2 ELOVL4 DMD DENND2C TMEM8B PCDHB2 PNPT1 ARHGAP23 PRELID2 FAM161A SCAF11 ST3GAL6 EVI5 STARD4 MAP3K7CL DAGLB ASB9 PEAR1 MX2 SYNPO ARL10 TIAM1 TMTC2 EVI2A FGD6 ABHD17A RRM2 TBL1Y ADM ACSL5 CHST6 CYTL1 SLC2A5 SH3KBP1 PSG8 HCLS1 UGP2 TIAM2 KLHL13 EYA2 PM20D2 ANKRD52 SMAD3 MIOS SCD C1orf54 HDX ATAD2B PANX3 MYRF CDRT15L2 HVCN1 SERPINA1 PLK2 HOXA5 CHN2 BEX1 GLI3 SCARA3 SGIP1 HIC1 CYP51A1 NHLRC3 SLC67A1 COL14A1 ATP2B1 TGFBR3 TMEM231 DENND1B SNAI1 ARHGEF10 HOGA1 SPEG METAP1D GPNMB FAM241B SHC3 HYOU1 PMAIP1 HCN3 ADAMTSL1 BEND7 DOCK10 HOXB4 GAB2 KCNK6 OAS3 AIG1 MYH10 ADGRL2 MALT1 SYPL2 GSDMB DLGAP3 MMP14 TMT1A KCNK2 TXNRD1 CFAP20DC COXFA4L3 THAP8 AHR FAP STOX2 RBMS3 GCNT1 PIK3R3 TUBA4A PVR ECE1 IQSEC2 ABHD17C NUDT7 ADPRH FCRL6 DALRD3 ADAMTS7 KIAA0408
